Paper: PMC10937148
Gene lists read by software from the paper's tables and supplementary files (Rummagene). Names were converted to human gene symbols, whatever the organism studied; row order is not kept.

Column: mmc1.pdf-1-Unnamed_0; mmc2.pdf-1-Unnamed_0
Genes (10): C8A CPN1 HP HPX ITIH1 KNG1 LIPC MT2A PCSK6 SPP2
